Paper: PMC4603759
Gene lists read by software from the paper's tables and supplementary files (Rummagene). Names were converted to human gene symbols, whatever the organism studied; row order is not kept.

Column: srep10738-s2.xls-cellNumberReduction_ttest_RCC_t-Gene_symbol
Caption: Supplementary Dataset 1
Genes (217): PLPP2, SDHD, ALDOA, LDHC, GNPNAT1, PFKFB3, MT-ND3, AGXT, CS, PFKFB1, PRPS1L1, GPX6, PKLR, SDHA, CHKB, SHMT1, ACO2, CYP51A1, GLUL, GLS2, SLC25A10, OGT, PMVK, PGAM1, AGPAT3, HK1, PDHB, SLC16A3, PGAM2, PGK1, PLD1, PLPP1, ELOVL6, GPD2, NSDHL, SOD1, IDH3B, CHPT1, LDHAL6A, ALDOB, PGK2, PFKM, IDH3G, HK3, DHCR7, AGPAT4, IDH3A, GFPT2, PRKAB2, UAP1, ENO3, COX4I1, ALDOC, GPX2, RPIA, PFKP, PGD, GFPT1, GPX5, NDST4, OXCT1, GPD1L, UMPS, MT-ND1, GPI, HMGCR, MLYCD, GPAM, LDHAL6B, MCAT, PHGDH, MVD, CAD, PFKL, SUCLG2, IDH2, SOD2, PFKFB2, TPI1, SDHC, G6PD, OXSM, ENO1, MT-ND2, CPT1A, PSAT1, PDK4, PDHA1, AKT3, COX4I2, CHKA, ACSS1, BPGM, PRKAA2, GPX3, GOT1, SOD3, IDI1, AKT2, MDH2, PC, FDFT1, DHCR24, FDPS, IDI2, HIF1A, SHMT2, ODC1, ACLY, EBP, AACS, HSD17B7, PGM1, ME1, AGXT2, OLAH, PDK2, LDHA, AKT1, AGPAT2, SLC7A5, FASN, PLD2, PFKFB4, PKM, SLC2A4, DLST, COX5A, GPD1, SLC16A8, SLC1A5, PGLS, GPAT4, PDP2, OXCT2, DDO, PCYT1B, AGPAT1, SLC16A4, PRPS2, LDHB, GPX1, ACO1, PRKAA1, GGPS1, TKTL1, GLS, GPT2, GLUD1, GAPDH, PDK3, MT-ND6, GOT2, TALDO1, PTEN, MT-ND4, GAPDHS, PDP1, PDK1, MVK, PGM3, TIGAR, PCYT1A, ACSS2, SLC16A1, FH, H6PD, LSS, PGAM4, PLPP3, SLC25A1, SQLE, HK2, ME2, ME3, SCD5, MDH1, PDHA2, GLUD2, PRPS1, SCD, OGDH, TKTL2, GALK1, HMGCS1, PRKAG2, TKT, LCLAT1, CAT, ACACB, CPT1B, DLAT, RPE, ACACA, ACAT1, PIK3CA, GALK2, SLC16A7, SC5D, DLD, SDHB, ENO2, GPT, PPAT, SLC25A11, GPX4, GCK, MT-ND5, HACL2, SREBF1, HMGCS2, GALT, GPX7, SLC2A1, ACAT2, SUCLG1, SUCLA2

Column: srep10738-s4.xls-ccRCC_onlyTopology-Gene_KO
Caption: Supplementary Dataset 3
Genes (363): LCAT, SLC6A7, SOD1, CDO1, SLC1A1, SLC32A1, PPCS, SLC16A10, SLC18A2, SLC22A5, DARS1, CDS2, ITPKC, QARS1, GUK1, SHMT1, HAGH, CDIPT, XYLB, DIO3, ALDH9A1, PDXK, SDR16C5, GCDH, CEPT1, KYAT1, TPI1, NNT, QPRT, SLC13A1, TK2, PORCN, ALAD, PGM1, PYGL, DHODH, CARS1, PRDX6, CHDH, GLA, ALOX12, OXSM, APRT, SLC22A3, CMPK2, SCD, MTR, UROS, MVK, LARS2, GALE, ACADL, UGCG, GSR, PGS1, SLC25A1, ACADM, CHKB, TPK1, NT5E, CYBRD1, TMLHE, GMPS, PGD, KARS1, CPOX, PMVK, GSS, MCCC2, A4GALT, AFMID, PIP5K1C, PNPO, SLC29A1, LDHA, GRHPR, NMNAT2, SLC7A2, EPRS1, GART, PHGDH, AHCY, UGDH, AMPD2, ATP4B, HACD2, ECHS1, FAH, SLC6A8, KHK, ISYNA1, ABCA1, CYP27A1, BCO2, CYP4F2, PFKFB3, OGDH, ABCC3, PDHB, HPRT1, DHCR24, CERK, FLAD1, INPP4B, SLC20A1, DBT, AK5, GDA, GLOD4, COASY, PFAS, RARS1, CRLS1, SLC37A1, LSS, PIK3C2A, ALOX5, ACADS, PI4KA, RPIA, FAM20B, UROD, SULT2B1, PC, FASN, B3GALT4, CS, PAICS, ASPA, GALK1, NSDHL, ACHE, SDHB, SQLE, SLC15A1, HAL, DMGDH, ST8SIA1, CRAT, BCKDHA, TKFC, AMT, PSPH, ABCC4, MSMO1, PNMT, ASL, ACOT8, MTHFR, SOAT1, SI, SLC6A3, ABCD1, HPD, AUH, GPCPD1, SLC38A2, LPCAT4, THTPA, DLAT, MTHFS, PISD, SLC2A13, BBOX1, PPCDC, PLA2G7, SLC1A4, UMPS, PSAT1, KYNU, SLC19A2, PDXP, ADH5, GCLC, NAMPT, GLB1, ACLY, LDLR, G6PD, FDFT1, HLCS, SLC5A2, SLC19A1, UGT1A6, SLC11A2, GSTZ1, CAD, PRPF31, AGXT, LTA4H, GAPDH, DDC, AGL, ALOX15, GCK, IDH3B, SLC25A19, DPYSL2, SLC26A6, ITPA, SPCS2, MTHFD1L, PPAT, BLVRB, ASRGL1, PCBD2, ENTPD8, GGH, WARS2, MPI, ASS1, GALT, ALDH1A3, PXYLP1, YARS1, SLC16A1, GPAT4, LPL, SOD3, HSD17B7, UXS1, PTGES3, SCARB1, RFK, PRODH, RRM2B, ALDH7A1, ST8SIA5, FUCA2, PTGS1, SLC44A5, CYP51A1, MPC1, PRODH2, SC5D, COMT, LPCAT1, RBKS, SLC6A2, SLC36A1, SLC25A10, GUSB, PAPSS1, HMGCL, DEGS1, THNSL1, TYMS, GGPS1, GARS1, HMGCR, LGSN, TXNRD2, DTYMK, B4GALNT1, SGPL1, TM7SF2, IARS2, NIT2, FADS1, DLST, ADPGK, AKR1B1, MTHFD1, ALDH1L1, PGM3, GLS2, ACSS2, SPTLC1, GLYCTK, ACOX1, SLC7A9, CPT2, RPE, ST3GAL1, HIBCH, GPD1, PPOX, LPIN2, NAGK, GYS1, SLC30A1, ATIC, ACADSB, ABAT, ADA, ACO1, DHCR7, MLYCD, DGKD, CLYBL, ALAS1, GBE1, MARS1, SARS1, KDSR, NT5C, CYP17A1, HADHA, LIPA, GOT2, DECR2, AGK, ACSS3, SLC7A5, GNMT, CA5B, MBOAT2, SHMT2, CMAS, MVD, MINPP1, CSAD, HNMT, SLC29A2, PRKACB, SLC25A20, UPB1, ME2, PTDSS1, HACD3, CP, GGT1, HMGCS1, ALDH6A1, DECR1, TALDO1, ADSS2, EHHADH, STS, SLC2A3, BCAT1, IMPDH2, SPR, PNPT1, ALDOA, NADSYN1, PCYT1A, LBR, ALDH4A1, GANC, AASS, SLC5A6, AOC1, DCXR, RHAG, GPI, GALM, PNP, SLC22A9, HMBS, MDH1, MDH2, SLC25A11, FH, MYLK3, GAMT, HSD3B1, VARS1, ALDH5A1, AKR1C3, SLC47A2, GYG2, NPC1L1

Column: srep10738-s4.xls-ccRCC_ExchangeFluxes-Gene_KO
Caption: Supplementary Dataset 3
Genes (363): HNMT, PI4KA, GPI, BLVRB, GLYCTK, LSS, GPD1, RHAG, CYP4F2, GSS, ST8SIA5, AFMID, PGS1, GMPS, UGDH, UGT1A6, GCLC, NNT, FAM20B, SLC29A2, ACOT8, HACD3, SULT2B1, COASY, GDA, MDH2, ACADL, GART, ISYNA1, COMT, SLC16A1, GCDH, GSR, PNPO, NPC1L1, PSAT1, PHGDH, AGL, GPCPD1, SLC22A3, ACSS2, SPR, SLC32A1, DIO3, TPI1, EHHADH, UPB1, GGPS1, HMGCS1, FUCA2, AKR1B1, GPAT4, HSD3B1, ABCD1, PCBD2, NAMPT, RBKS, PSPH, AMT, HMBS, SLC6A7, PTGS1, PRPF31, CPT2, HLCS, SLC29A1, DHCR24, ENTPD8, LPL, RPIA, LARS2, DTYMK, BBOX1, RPE, ADH5, FH, ALDH1L1, ADA, PCYT1A, CHKB, SLC37A1, CERK, GNMT, GALM, CYBRD1, AOC1, ACHE, SLC7A2, LTA4H, CA5B, MLYCD, MCCC2, SLC22A9, GGH, HIBCH, PDHB, SLC25A11, SLC19A2, UXS1, ALOX15, LDHA, ACADM, HSD17B7, ADSS2, QPRT, LGSN, CSAD, MDH1, MYLK3, GLS2, SOD1, PORCN, DMGDH, UROD, GGT1, KDSR, FLAD1, SLC19A1, DBT, MTHFD1, MTHFD1L, SDHB, ITPKC, PNPT1, DHODH, PAPSS1, IDH3B, DDC, ACSS3, DLAT, ALAS1, ATP4B, SHMT1, FDFT1, HAGH, HMGCR, SLC2A3, TK2, DECR2, LDLR, SLC11A2, SLC38A2, EPRS1, PIK3C2A, SOAT1, NT5C, ALDH5A1, ATIC, GANC, NAGK, HAL, SLC16A10, PFAS, ST3GAL1, THTPA, GYS1, SLC25A1, PYGL, ALOX5, SLC36A1, PGD, PPOX, HACD2, SLC6A8, CP, HPRT1, HMGCL, AGK, FASN, UGCG, KARS1, SLC30A1, ASS1, GLOD4, OXSM, MTHFS, ALDH4A1, QARS1, NIT2, PPCS, XYLB, PGM1, SLC26A6, SCD, SLC44A5, SLC20A1, PLA2G7, HPD, SOD3, APRT, TYMS, AKR1C3, DCXR, DEGS1, KYNU, PPCDC, CLYBL, MSMO1, PXYLP1, ALDH1A3, AHCY, SC5D, SI, MARS1, SLC5A2, AGXT, NADSYN1, BCKDHA, AMPD2, ITPA, CAD, PISD, A4GALT, ADPGK, TM7SF2, SPTLC1, UMPS, CHDH, BCAT1, ACADS, ALDH9A1, HADHA, DECR1, GCK, GALK1, ME2, CDO1, SDR16C5, FAH, NT5E, DGKD, SLC5A6, SLC22A5, CRAT, SLC47A2, CDIPT, DHCR7, MVK, MPI, STS, GAMT, IMPDH2, G6PD, ST8SIA1, SCARB1, KYAT1, SLC7A5, ODC1, ALDH6A1, LPIN2, SLC25A20, SLC6A2, GBE1, ALDH7A1, PDXK, CRLS1, ACADSB, RFK, SPCS2, ASPA, LPCAT4, RARS1, GSTZ1, MINPP1, GARS1, GUSB, CPOX, GALT, INPP4B, CYP51A1, SLC1A1, GLA, THNSL1, DARS1, ALOX12, CARS1, PNP, LPCAT1, SLC18A2, ALAD, WARS2, AK5, SHMT2, ABAT, SLC25A19, GUK1, MPC1, ABCC3, RRM2B, B3GALT4, SLC6A3, PPAT, ASRGL1, LBR, NSDHL, ASL, SQLE, SLC13A1, PTDSS1, PMVK, AUH, TXNRD2, PRODH, MTR, GAPDH, PDXP, GRHPR, PGM3, CMAS, KHK, PC, CMPK2, SLC25A10, PRDX6, ALDOA, VARS1, MBOAT2, TPK1, BCO2, TALDO1, ABCC4, CYP17A1, SARS1, IARS2, PNMT, SGPL1, GOT2, ACO1, PAICS, YARS1, B4GALNT1, PTGES3, MTHFR, ABCA1, DPYSL2, SLC1A4, LCAT, GALE, UROS, LIPA, SLC2A13, DLST, CS, ACLY, GLB1, TKFC, NMNAT2, SLC15A1, AASS, PRKACB, ACOX1, PFKFB3, ECHS1, CYP27A1, GYG2, CEPT1, PIP5K1C, TMLHE, SLC7A9, CDS2, MVD, PRODH2, FADS1

Column: srep10738-s4.xls-PC_onlyTopology-Gene_KO
Caption: Supplementary Dataset 3
Genes (388): YARS1, SLC16A12, HACD3, GK5, DCXR, SLC22A2, VARS1, QARS1, HMGCR, PGD, NANS, ESD, PYGL, PDSS2, NAPRT, VPS29, SLC1A5, FOLR3, SMPD3, SLC26A8, SLC25A21, SOAT1, UXS1, AK5, OGDH, XDH, MLYCD, MBOAT2, CRAT, CYP27A1, SLC25A16, ADA, RBKS, AOX1, SARS1, SLC25A13, PFAS, SLC25A26, BCAT1, ALDH1L2, ABCC3, GARS1, TYMS, SLC22A16, HAL, SLC47A2, LDLR, GGPS1, SLC5A6, PAICS, ST3GAL1, KHK, ACLY, ADH5, PKM, STS, COASY, PDHB, SLC3A2, PRODH, PPCDC, GSTZ1, BLVRB, SLC29A2, ALDH1A3, SLC3A1, LDHD, PEMT, GPI, CDIPT, DECR2, HMGCL, COQ2, TK2, GYS1, KARS1, GGT1, RARS1, FBP1, HNMT, PFKM, PDXK, PGM3, ALDH1A2, ACADSB, SLC6A7, ACACB, ABCG8, SLC12A2, GCH1, AMD1, ADPRH, LBR, SLC9A2, APRT, COQ3, SQLE, NEU4, DDC, CAD, ST8SIA1, PISD, PC, NNT, HOGA1, SLC30A1, SPHK1, DHCR7, PGS1, MPI, COMT, APIP, UROS, GGH, GPD1, RDH11, GSR, MSMO1, GLS2, ALDH4A1, MYLK3, ALDH6A1, FPGS, WARS2, PLA2G7, HGD, ALDH7A1, TKFC, FASN, ACOX1, DPYSL2, DLAT, NADK2, GART, ENPP2, SLC5A11, CDO1, CMPK2, MVK, ALDH9A1, ALOX15, FH, TMLHE, SLC25A20, MINPP1, CARS1, PIP4P1, SLC13A5, ACOT12, BCKDHB, LSS, PCBD1, SLC18A3, CDS2, PTDSS2, CLYBL, GCDH, NT5M, HACD2, AASS, SLC38A2, PRPF31, GNPNAT1, SLC26A6, AKR1A1, GLYCTK, TECR, ACADM, CA5B, DPEP2, PNP, PORCN, LIPA, RHAG, EPHX2, RFK, NAMPT, GALT, G6PD, HSD3B1, LPCAT4, NT5C, ACOT8, MPC1, DECR1, ACADS, PNMT, SLC6A2, KDSR, DHCR24, SLC22A3, MMUT, DHODH, TAT, TPK1, GALM, NANP, MCCC2, FADS1, PTGES3, SLC25A11, ABCC2, ME2, PHGDH, FUT2, SLC19A2, SLC4A9, SLC22A5, MTHFS, ADSS2, UMPS, AUH, B3GNT5, ECHS1, SLC1A1, SLC2A1, SCD, PCK1, SLC27A1, SULT2B1, SLC10A1, CEPT1, SPR, PPOX, GMPS, AQP8, GNE, TXNRD2, NME4, MTHFD1, GUK1, PYCR2, SLC6A15, TKT, HMGCS1, ADPGK, UROD, ATIC, CPOX, SLC36A1, AGL, UCKL1, GOT2, ENO1, COQ7, IARS2, SULT2A1, CAT, IPPK, ABCC4, CNDP2, LTC4S, SGPL1, FAH, MTR, ACY3, SOD1, TPI1, GAPDH, HPRT1, AMT, B4GALNT1, SLC22A9, FDFT1, HPD, RPIA, SLC7A10, SLC25A3, CP, SLCO1A2, UGDH, SHMT2, SLC6A5, SLC15A1, ATP4B, RPE, PYCR1, MCEE, EHHADH, SLC25A10, GLB1, BDH1, PRODH2, PGM1, EPRS1, DEGS1, DBT, SLC13A1, ASRGL1, ALDOA, CS, SPTLC1, SGPP1, ADK, MVD, PSAT1, CYP17A1, SLC5A1, PPCS, PMVK, GANC, DPYD, IDH2, ALOX12, SLC2A13, CRLS1, SLC11A2, ADI1, SLC5A9, SLC29A1, AGK, COQ6, HK1, NSDHL, DTYMK, SLC16A10, SLC7A6, NUDT12, SLC25A22, UCK1, THNSL1, GPCPD1, ACADL, HADHA, MDH2, PPAT, MTHFR, IP6K1, SHMT1, ARG2, PTEN, OXCT1, BBOX1, MTAP, LPCAT1, PNPT1, CMAS, STARD3, CYBRD1, A4GALT, NT5E, AGXT, IPMK, TALDO1, ABCA1, GALE, ENOPH1, SLC16A1, PDXP, SORD, PDP2, B3GALT5, HIBCH, ITPA, SOD3, GLA, ALAD, ABAT, HMBS, ACER1, HSD17B7, ABCD1, SRM, DLST, B3GALT4, ISYNA1, LDHA, SLC6A3, COQ5, SLC6A6, PTGS2, ALOX5, IDH1, THTPA, SC5D, PTDSS1, LCAT, ACHE, GSS, SLC4A5, ALDH5A1, PAPSS1, GYG2, MRI1, ST8SIA5, GBE1, SLC22A7, SLC2A3

Column: srep10738-s4.xls-PC_ExchangeFluxes-Gene_KO
Caption: Supplementary Dataset 3
Genes (390): ATIC, ALDH1A3, PIP4P1, ESD, SLC10A1, CRAT, PFKM, GBE1, SLC1A1, RFK, PEMT, GK5, COQ6, SHMT1, MLYCD, GNPNAT1, SLC3A1, ALAD, FAH, A4GALT, SLC22A5, GYS1, GNE, HGD, SLC12A2, AOX1, CMAS, SLC29A2, GGH, IPMK, AGXT, NT5M, EPHX2, SLC5A9, SLC27A1, RPIA, DBT, ADPRH, ADH5, NNT, AQP8, LTC4S, SLC25A11, MYLK3, PTDSS1, GANC, SLC6A15, UXS1, COASY, SLC5A6, IPPK, KARS1, B3GALT5, GMPS, FPGS, SLC15A1, PYCR1, TK2, SLC16A12, PGM3, MSMO1, UMPS, SLC25A3, ADK, PYCR2, SLC47A2, CDS2, SOAT1, SLC9A2, GALT, CDO1, ABCG8, TPK1, SGPL1, EHHADH, SLC25A13, SLC6A3, MBOAT2, ADPGK, PISD, SLC3A2, AMD1, IDH2, GPCPD1, DECR1, DHCR7, SLC2A13, DEGS1, MPI, GCH1, PPCS, B4GALNT1, ACACB, PTEN, MMUT, ASRGL1, SLC16A10, HMGCR, ST3GAL1, GALM, NANP, MVK, SLC29A1, LBR, APIP, BCKDHB, SMPD3, HMGCL, ADSS2, MVD, ABCC3, FBP1, AASS, ALOX15, HOGA1, ODC1, TALDO1, RHAG, MTHFR, ALOX12, SLC6A5, NME4, STS, ACOT12, PFAS, DLST, VPS29, ALDH7A1, SLC7A10, FOLR3, AKR1A1, DPYD, PDP2, GPI, PDSS2, SOD3, CA5B, ARG2, RPE, CAT, DECR2, SGPP1, ADA, GART, BLVRB, PYGL, IP6K1, RBKS, CP, PGD, SOD1, SLCO1A2, XDH, PRODH2, MDH2, DPYSL2, SCD, GARS1, SLC6A7, TXNRD2, CYP17A1, DTYMK, TYMS, CARS1, COQ2, NSDHL, OXCT1, NADK2, SLC22A3, SLC38A2, ABCC4, AGK, SRM, HNMT, FH, SORD, PLA2G7, PHGDH, PGS1, CEPT1, TPI1, LSS, SLC26A6, GPD1, MRI1, ACADSB, ABCD1, PCBD1, ALDH9A1, TKFC, SHMT2, PKM, FUT2, ACOT8, WARS2, PC, GLS2, UGDH, CS, SLC18A3, PPCDC, KDSR, PNP, GALE, SULT2B1, ACADL, DHODH, DPEP2, GYG2, SLC13A5, ACOX1, FASN, UCKL1, APRT, ALDH6A1, GAPDH, ST8SIA1, SPR, PGM1, SLC25A16, PTGES3, UROS, SLC22A9, BBOX1, NT5E, SLC13A1, HSD17B7, KHK, UROD, AK5, ATP4B, SLC2A3, TECR, SLC4A9, ABCA1, STARD3, SPHK1, GSS, ALDH4A1, ACY3, SC5D, GSR, PPOX, YARS1, LIPA, CNDP2, B3GNT5, HADHA, NEU4, CAD, HPRT1, PNPT1, NAPRT, CMPK2, COQ3, HACD3, PCK1, PDHB, PDXK, PTDSS2, PAICS, SLC1A5, IDH1, ITPA, GSTZ1, MCCC2, ST8SIA5, PTGS2, SLC22A2, SLC4A5, GLB1, IARS2, SLC5A1, SLC11A2, MTR, MTHFD1, MPC1, SLC22A7, SLC26A8, HMGCS1, LPCAT4, UCK1, EPRS1, DCXR, NANS, SLC25A20, SLC25A26, ABCC2, ACLY, CPOX, HSD3B1, ALDH1A2, SPTLC1, GOT2, SLC5A11, RARS1, PPAT, HAL, PDXP, MTHFS, SLC25A10, ADI1, CRLS1, HK1, HACD2, ISYNA1, GUK1, CYP51A1, CYBRD1, ALDOA, LDHD, ECHS1, HIBCH, COMT, CDIPT, DDC, SLC25A21, GLYCTK, PSAT1, ENOPH1, RDH11, ABAT, MCEE, SLC30A1, DHTKD1, DLAT, VARS1, QARS1, SLC25A22, ENPP2, ACADM, SLC2A1, GGT1, SLC16A1, PNMT, PAPSS1, ALDH1L2, TKT, PORCN, ACER1, ALDH5A1, MTAP, SLC7A6, ACADS, PMVK, ENO1, FADS1, GGPS1, CYP27A1, SLC19A2, COQ5, PRPF31, GCDH, NUDT12, CLYBL, HMBS, SLC6A2, SLC22A16, ALOX5, SULT2A1, ME2, SARS1, THTPA, TAT, TMLHE, B3GALT4, PRODH, AMT, COQ7, HPD, AGL, LCAT, GLA, FDFT1, NAMPT, LPCAT1, MINPP1, SLC6A6, AUH, G6PD, BDH1, LDHA, LDLR, SLC36A1, NT5C, DHCR24, ACHE, BCAT1, SQLE, THNSL1
